Paper: PMC9500381
Gene lists read by software from the paper's tables and supplementary files (Rummagene). Names were converted to human gene symbols, whatever the organism studied; row order is not kept.

Column: Table2.docx-0-Co-expression_gene_Symbol
Caption: Click here for additional data file
Genes (219): SLC7A6, AGR2, CXADR, PTN, GALNT15, LEMD2, ECM2, WASHC4, RET, WDR72, EFEMP1, PLD4, PGGHG, KANK2, CNOT3, BMPR1B, MAMLD1, IGF1R, CYP19A1, BACH2, PRDX2, ERBB4, PBX1, ELAVL2, USP47, LAMA5, RUBCNL, PAPPA, ITPKB, ZNF479, DLGAP1, HFE, IKZF1, DOCK9, RUNX1T1, MMP16, FOLH1, TXK, AP1S3, KLHL28, ADAMTS3, HTR2A, CNTNAP3, GPRASP1, CYP2C9, CCDC40, RRAS2, COL3A1, PSIP1, MECOM, CASK, BZW2, CD28, ATP7A, ARMH1, ZNRF3, SULF1, FOXP2, ZNF75A, CGNL1, SMURF2, LRCH3, GDA, SCD5, GRIK2, KAT6A, FIGN, SERPINB9, ATXN2L, SYNE1, BCL2, ADIRF, MLPH, ZHX2, JMJD1C, KMT2D, CES3, ELAPOR1, GPM6A, CAMK4, IL6ST, PTPRG, AGR3, PTPRN2, FNBP4, MYO1B, PDE1C, SH3GL3, BTG1, PPP6R2, PRKD3, TRPM4, ITGBL1, OLFML1, CNRIP1, PCDH17, SF3A2, PDE1A, SATB1, SGCD, HMGA2, EDIL3, MORC2, SLC26A4, TRIM4, TNFSF4, DICER1, SLC4A4, TNS1, TIMP2, TBC1D4, GGA1, THEM4, MAST4, EML6, TMCC1, ACTN2, ANKRD18A, ZNF521, NAV3, ADARB1, UGCG, TGFBR2, STX7, POFUT2, KRT16, PTGS2, FOXO1, ADAMTS20, AEBP1, ZNF395, SYNPO2, SHANK2, PIP5K1C, MCOLN2, ERG, NELL2, TCF7, BEX2, CLEC2B, DNAH7, EMSY, PIK3IP1, SARAF, FYN, SBSPON, ZEB1, TNRC6B, HCFC1, SLC22A15, ZNF101, ABTB2, FGF7, YAP1, SLC35D4, ZNF148, SCAMP4, EGFR, PHIP, ZCCHC24, FLRT3, NFIB, GIMAP6, LPP, ADORA1, ADAD1, ADGRL3, RIMS2, NUCKS1, HECA, ZFP28, EEF2K, PLCL2, ID2, POTEM, ZNF385A, KLF9, JAZF1, ADAM21, TNFRSF10B, ADAM22, PRKAA2, SCNN1A, CHMP7, CCDC13, APBB1, ZEB2, FKBP10, TCF4, RCAN3, PTPRC, DGKA, AFF3, POU6F1, ASB10, LDHB, PSG6, COL9A3, PHF14, ADGRG6, FHL1, CASD1, ADRB2, FAM171B, EPC1, ATP6V0D2, UBASH3B, ITPR1, FOXP1, RAB30, GRK5, RAPGEF6, OPHN1, SERPINB13, CSRNP3, ABLIM1, ITK, LEF1, TBC1D9

Column: Table1.docx-0-Targets
Caption: Click here for additional data file
Genes (5): GAPDH, FOXP4, FOXP3, FOXP2, FOXP1
